Paper: PMC10671584
Source: Rummagene, which extracts columns of genes from supplementary tables. Genes are given as human symbols even where the study used another organism, and not in the table's order.

Column: genes-14-02091.nxml--Gen_Exon
Genes (6): CACNA1A, CEP290, MED13, NRXN1, TCF20, CHD1
